Paper: PMC3680355
Gene lists read by software from the paper's tables and supplementary files (Rummagene). Names were converted to human gene symbols, whatever the organism studied; row order is not kept.

Column: v1.xml-Table_1-K
Genes (27): KRT31, KRT36, KRT27, KRT15, KRT7, KRT37, KRT24, KRT20, KRT26, KRT9, KRT39, KRT40, KRT34, KRT1, KRT19, KRT25, KRT10, KRT14, KRT17, KRT16, KRT18, KRT23, KRT3, KRT4, KRT32, KRT5, KRT38
